Paper: PMC6741837
Gene lists read by software from the paper's tables and supplementary files (Rummagene). Names were converted to human gene symbols, whatever the organism studied; row order is not kept.

Column: ijo-55-04-0860.nxml--PCG
Caption: analysis, LINC00668, FAM86C1, TDRD5, FTL and SFN exhibited prognostic significance in the multivariate analysis (**Table III**)  Prognostic analysis of LINC00668 and genes for overall survival in The Cancer Genome Atlas databaseNo. of eventLINC00668Low expressionHigh expressionP2RY4SPCS2FAM86C1TDRD5FTLSFNNOC2LPRDX1CTAG2LZIC
Genes (9): CTAG2, FTL, LZIC, NOC2L, P2RY4, PRDX1, SFN, SPCS2, TDRD5

Column: ijo-55-04-0860.nxml--Variables
Genes (8): CTAG2, FTL, NOC2L, P2RY4, PRDX1, SFN, SPCS2, TDRD5
